Paper: PMC12133588
Source: Rummagene, which extracts columns of genes from supplementary tables. Genes are given as human symbols even where the study used another organism, and not in the table's order.

Column: 41375_2025_2600_MOESM2_ESM.xlsx-Supplementary_Table_5-Unnamed_2
Genes (195): IPCEF1, ESR1, SLIT2, MMP9, CD44, NFIA, DAB1, GRM1, PRKAG2, SQSTM1, SLC7A11, CD74, ATP2B1, NAMPT, LGMN, RDX, MMP19, CBLB, SPOCD1, PLXNC1, RPS6KA2, TNFSF15, RTTN, PLPP4, MT-ND4, PLA2G7, FTH1, DDHD1, LYN, IARS1, CYP27A1, PIK3AP1, CYP1B1, ARMC9, ADAMTSL1, TNIK, GRAMD1A, NFKB1, GPC4, SAMTOR, PLCL1, ABCG1, DCSTAMP, CXADR, SPTLC3, SLC7A8, MTHFD2, NCK2, KCNK13, DOCK10, SPP1, DYSF, LSS, TTC28, PHC2, PTPRG, NRCAM, ERC2, MRPS6, YARS1, FLT1, NUAK1, CD38, WTAP, N4BP2L2, HS3ST3A1, TBC1D9, EMC10, ITGB8, CREB5, ALDH2, SH3PXD2A, STEAP1B, NIBAN1, RASAL2, PHGDH, CHI3L1, FTL, TNFAIP3, SOD2, SSPN, DOCK3, HTRA4, CIITA, NAV2, ICAM1, HS3ST2, TNFRSF14, IL1B, PAPLN, B4GALT1, REV3L, FCHO2, CXCL8, TBC1D2, KCP, BMP6, MT-ND2, ZNF438, APBB1IP, UXS1, MTSS1, SLC60A2, CD276, POU2F2, SYNDIG1, OSBPL8, ZNF804A, AMPD3, KCNMA1, SNTB1, NUMB, TIMP1, KYNU, LIMK2, PLD1, UTRN, SLC39A8, PER3, RAI14, PSTPIP2, NCF1, CD226, HIVEP1, APOC2, CDK14, TGFBI, ARHGAP24, JARID2, SDS, PAQR5, ABHD12, PLEK, CD36, AOAH, GCH1, RGCC, LRRC39, TNIP3, ITGB5, EML4, GPAT3, VAV3, TNC, HTRA1, ARHGAP15, MAN1C1, MT-CO1, DPP4, ACSL1, CYBB, ALPK3, ATP8B4, CSF1, CPNE8, STARD13, WARS1, MCTP1, CCL4, CD163, MT-ND5, ST18, SLC5A3, ME1, DEAF1, SLC30A4, CHST15, MSR1, THRB, CR1, TMEM163, ST6GALNAC3, MYO1E, ME2, PDE4D, SPATA13, MARCO, SDK1, CNIH3, ALCAM, PSD3, FGF13, TLR2, SLC9A9, FPR3, GLDN, RNF144B, PBX3, APOE, ACSL4, STX4, FOXP1, MB21D2, LPL, KCNMB2
